Gene lists read by software from the paper's tables and supplementary files (Rummagene). Names were converted to human gene symbols, whatever the organism studied; row order is not kept.

Genes (30): ANKRD13A, C5orf15, CACNA1I, DCAF6, EIF3A, ELAC1, ELOVL6, GALNT12, H2AC7, H2AZ2, H2BC5, HIRIP3, IFT172, IRX2, KIF18A, KLF8, LRRCC1, LXN, NDUFA6, NEK10, NFRKB, NOVA1, PHF20L1, SLC25A43, SNX5, TIPE1, TLE3, TMEM106A, TRMT5, ZNF672
Column: 41389_2024_531_MOESM1_ESM.pdf-208-EPHA2

Genes (28): AFTPH, AGR2, ATP1B1, ATRX, CCDC102B, CCNG2, CPT2, FKBP9, GOLIM4, GSTK1, HELLS, HP1BP3, INPP5D, NEXMIF, P4HA2, PCBP4, PNMT, PTGR3, SCNN1A, SHOC2, SLITRK5, SPTLC2, STAG1, SUSD3, TBL2, TMEM144, UBE2E2, ZBTB8A
Column: 41389_2024_531_MOESM1_ESM.pdf-209-CCDC14

Genes (27): ARHGAP42, ARRDC4, ASPM, ATOSB, CEP72, COX11, DAPK1, FNBP1L, GRIK4, KIF12, MANSC1, MEGF9, MNMIP1, MORC2, MPC2, NRBP1, PCGF1, PCNA, PLPBP, PRXL2A, RCHY1, SACK1F, SLC25A46, SLC39A8, SRSF4, TMEM25, YWHAZ
Column: 41389_2024_531_MOESM1_ESM.pdf-210-USP37

Genes (29): ACIN1, ALPK1, CHD3, ESS2, ITPRIPL2, LIN9, MITF, NALF2, NCAM2, NDUFAF2, NOAZFP, OLFM1, P3H1, PHF2, PPP1R14B, PSMA3, RPS15A, S100A7A, SCML1, SCUBE3, SERPINB9, SGPP1, SLC39A1, SOD1, THEM6, YPEL2, YWHAQ, ZNF718, ZNRF3
Column: 41389_2024_531_MOESM1_ESM.pdf-211-C14orf166

Genes (30): ARMC5, ARSB, CAPN1, CBX2, CNTNAP2, CSRP2, CTSH, DNAH14, FBRSL1, FXR2, H1-4, HMGCR, LIN7C, LMAN2, MAP3K2, MIA2, MTO1, NCOA2, NSD2, OXA1L, PANK1, PLBD1, RBM14, RFC5, SCLT1, SCPEP1, SLC38A3, SP2, UBXN8, VAV3
Column: 41389_2024_531_MOESM1_ESM.pdf-212-RPS3A

Genes (29): ABCA7, AFF3, APOBEC3B, ATP5MC1, ATP5MF, ATXN10, C11orf24, CDC50B, EIF2B1, ETHE1, H4C5, HID1, IWS1, KLHDC2, MACROH2A2, MRAS, NAPA, NFIA, PPP1CB, RRAS2, SPMIP4, SULT2B1, TBL1X, TES, TMLHE, TRPM7, TSLIG1, TTC39A, WNT7B
Column: 41389_2024_531_MOESM1_ESM.pdf-213-SLC46A1

Genes (29): ACSL1, APMAP, ARF6, ARMC6, ATG10, ATOSA, ATXN7L3B, BRIP1, CDK2, EBPL, EGLN1, FANCC, FYCO1, IFI44, JPH1, MPV17L, NHSL2, ORAI2, PHF19, PON2, PTPN14, REV3L, SLC39A6, SPTBN1, SYDE2, THOC5, TTLL7, UBE2H, YIPF5
Column: 41389_2024_531_MOESM1_ESM.pdf-214-BCAS1

Genes (28): AHR, ANXA2, ARHGAP8, ARHGEF3, BTD, BTF3, CABLES1, CACNB1, DGAT2, FBXL20, GUCA1B, KIF22, LSM8, MAPK4, MCM10, NAPRT, NUP88, PGRMC2, RALBP1, SERTAD4, TAP1, TNFRSF11B, UBE2D2, UNC5B, VBP1, XIAP, ZHX3, ZNF878
Column: 41389_2024_531_MOESM1_ESM.pdf-215-L3HYPDH

Genes (25): ANOS1, APEH, CAB39L, CPEB3, DDX39A, EID2, GTF3C2, HYCC1, KANSL1L, KLF12, LMAN1, MNAT1, NRSN2, PCYT2, PLEKHM3, PTER, RABGEF1, RRM2, SGO2, SLC2A6, SYTL2, TSLIG3B, VPS28, ZMIZ2, ZNF142
Column: 41389_2024_531_MOESM1_ESM.pdf-216-PIM3

Genes (29): ADAM22, ADGRE2, ARID1A, ARL14EP, CASTOR2, CEBPA, CENPC, CEP152, EIF4EBP2, FAM222A, FKBP3, ITGA10, KPNA6, MANSC1, MAP3K1, MCM3, MVD, PLD3, SGK3, SH3KBP1, SP100, STC2, TK1, TMEM268, UGGT2, YBX3, ZC3H12C, ZNF250, ZNF74
Column: 41389_2024_531_MOESM1_ESM.pdf-217-MYO19

Genes (29): AARS1, AP4S1, APAF1, ATG14, CLK2, DENND11, DPYSL3, DSEL, FMR1, FOXM1, FTO, GUK1, HIVEP2, IQCK, LACTB2, LCMT2, PHF10, PPP2R5E, PRR5-ARHGAP8, RABAC1, RND3, SIK2, SLC2A14, SLC5A11, SORT1, SUSD6, TRIM68, WDR33, ZHX1
Column: 41389_2024_531_MOESM1_ESM.pdf-218-EHMT2

Genes (22): ATOX1, ATP5MJ, CCNQ, CHTF8, CLEC7A, ETF1, FOLH1, GPRASP2, IDH3G, LNPK, MELK, MRPS33, NCKAP5, PFDN4, PHKA2, POLR2A, S100A7, SDC1, SYVN1, TMEM248, ZNF419, ZNF43
Column: 41389_2024_531_MOESM1_ESM.pdf-219-APOBEC3F

Genes (29): BACE1, CEP55, DNA2, DUT, ERP44, ERRFI1, FIGN, GFUS, GLRX, HOXB9, IFRD1, KIAA1549, KLK6, LDLRAD4, MAST4, NDUFB1, NEK9, NELFCD, ONECUT1, ORAI1, PRELID1, RAB11B, RERE, RNF157, RPS6KA5, SACK1B, SLC25A6, SLC26A2, ZNF253
Column: 41389_2024_531_MOESM1_ESM.pdf-220-ALYREF

Genes (21): AKAP3, APOL6, BCL9, CDK19, DOCK4, DUSP11, EIF4ENIF1, HINT1, INTS3, MFSD11, MGST3, MISP, PCP4, PLK2, PYGO1, RPL21, SH3GL1, TM9SF1, ZNF737, ZNF773, ZNF860
Column: 41389_2024_531_MOESM1_ESM.pdf-221-OSBPL6

Genes (29): ARFGEF1, ATPAF2, BCAM, BRCA2, CORO1A, CPEB4, CYP3A5, EEF1E1, ERMP1, GMCL1, GPN1, H2BC3, MAPK8, MIMS1, PDS5B, PPP2R2D, PRIMPOL, PTGDR, RPL12, SIK3, SNRNP200, SPNS2, SPOCK1, SREBF1, TBC1D22A, TCF19, TTC1, TTLL12, UFM1
Column: 41389_2024_531_MOESM1_ESM.pdf-222-TRIM44

Genes (29): ANKRD26, CCDC59, CXCL12, DGKD, DYRK4, E2F1, EIF3E, EPHA1, IMMT, KANSL1, LDB1, MGAT4A, MMP17, MSH6, NPY1R, PGAM5, RDH11, RRAS, SEPTIN10, SERAC1, SERPINB1, SPTY2D1, TBPL1, TIMELESS, TMED10, TMEM64, UVSSA, ZMYM2, ZNF512
Column: 41389_2024_531_MOESM1_ESM.pdf-223-NHEJ1

Genes (28): ABLIM1, ATXN7L3, CALHM2, CDC42EP3, CENPB, CMPK1, EEA1, FXYD5, GMNN, GRN, HSPA13, IFIT2, IL3RA, KIF3C, KPNA1, LEKR1, MAN2A1, OPN3, PES1, PLK4, RLIM, SERTAD2, SIRT1, SLC10A5, SREK1IP1, THG1L, ZFHX3, ZSWIM4
Column: 41389_2024_531_MOESM1_ESM.pdf-224-GP1BB_SEPT5

Genes (31): ACVR2A, AK4, B9D1, CDK2AP1, CEP41, COPS8, CPNE4, DHX15, FAM76B, GCA, GIT1, H2BC11, HELZ, ILF2, IRS1, KIF15, KIF2A, MRPS15, NNT, NUSAP1, PAQR3, PJA1, PPIL2, PTRHD1, RIN2, RMDN1, SMO, TMEM237, TMPRSS4, TNRC6B, ZNHIT1
Column: 41389_2024_531_MOESM1_ESM.pdf-225-NGFR

Genes (28): AIF1L, ARID3B, BCLAF3, CEP135, DCAKD, FAXC, FUZ, HADHA, HTATSF1, IGFBP4, JUP, LRRC37A, MDGA1, MUC6, MYOF, NEU3, OSBP2, POMGNT2, PPP1R14C, PXN, S100A11, SCP2, SFT2D3, SVOPL, TMEM141, XPNPEP3, ZC3H7B, ZNF518A
Column: 41389_2024_531_MOESM1_ESM.pdf-226-ANTXR2

Genes (28): AGPAT2, ATG4D, BCAR3, CACFD1, CDON, CLUL1, COL6A1, CTR9, EPB41L4B, GANC, GINS2, INAFM2, MAP7D3, MORN4, MRPL22, MTARC1, NCOR1, OFD1, PSMB9, RBM14-RBM4, RHOBTB2, SEC61G, SLC25A14, SLC25A6, SMARCE1, TSACC, VPS37A, ZBTB44
Column: 41389_2024_531_MOESM1_ESM.pdf-227-ZNF638

Genes (28): ACOT4, ADM, AZIN1, CDK12, CYP4X1, DTNB, EDRF1, ENOX2, EOLA2, EXOC1, FIGNL1, H1-2, IL1RAPL2, KMT5C, MAP3K13, MCAT, NPAT, NXF1, PCDHB4, PIR, PLCD3, PMAIP1, PRLR, PUDP, SLC16A1, SMAP1, TUBB6, ZNF493
Column: 41389_2024_531_MOESM1_ESM.pdf-228-ZNF277

Genes (30): BCL2L14, CCDC92, CCL22, CCN1, CHAF1A, CYB5R3, CYP4F2, FBXO38, GALNT7, GRIK3, HLA-A, HNRNPH2, HNRNPM, HROB, HSPA1B, KAT6B, KAT8, MCF2L, MICAL2, MRPL34, MRPL4, NCBP2AS2, NRXN3, PHF3, SGCE, TFPI, TIAL1, TLCD2, TMEM243, ZNF415
Column: 41389_2024_531_MOESM1_ESM.pdf-229-SUZ12

Genes (25): ACOX3, ATP2B1, BCL7C, BLMH, BRINP3, C8orf33, CES4A, CREBBP, HCAR3, HCFC1, IL17RD, KIF15, LENG8, LIMK1, MAP4K4, OAZ2, POLR3G, RTN4R, SMC2, TAT, TMEM14C, UPF2, WWC2, ZFP82, ZNF280D
Column: 41389_2024_531_MOESM1_ESM.pdf-230-ATP5J

Genes (30): ANKRD52, AP1G2, ARID4A, CAPRIN1, CD68, CDKN2A, CFAP263, CTNS, DNAJC14, ELP4, FOXRED2, GLI3, HERC3, IDS, LARGE2, LIN54, MAPK8IP1, MAZ, PCBP1, PSME1, PSMG1, RASL11B, RPS19BP1, SF3B5, SLC48A1, SOWAHC, SYNDIG1, TAS2R5, TCF12, ZNF140
Column: 41389_2024_531_MOESM1_ESM.pdf-231-DNMBP

Genes (26): BRPF3, CBFA2T3, CLEC2D, DCLRE1A, FANCA, KLHDC3, LRSAM1, MYO9B, NCAPH2, NECTIN3, OSCP1, PDZRN3, PHF6, PLEKHA5, QKI, RNF139, RXYLT1, SEC61A2, SLC1A2, STMN3, STX17, SUFU, TEAD4, TRIB2, ZBED5, ZCCHC3
Column: 41389_2024_531_MOESM1_ESM.pdf-232-LGALS8

Genes (26): ALDH1A2, ARHGAP23, CIAO2B, CSTB, DRAM2, EPS8, FANCD2, KALRN, KCNK15, KLHL13, LPCAT3, MINK1, PARP16, PHC1, PLEKHA7, POLK, PPP2R3A, RASA2, RRM1, SESN3, SFMBT2, SNX10, UAP1L1, YTHDC1, ZNF664, ZNF711
Column: 41389_2024_531_MOESM1_ESM.pdf-233-TFAP2A

Genes (31): ABCC4, ATPAF1, CHKB, CNTN1, DNMT3B, EEF1AKMT2, ESCO1, FAM156A, FTL, GATA3, H3C8, KCTD21, KLHL27, KMT5A, MBNL3, MED16, MFSD6, MMS22L, NAA30, NBPF1, NMNAT1, PLLP, RGL3, RPL37, SCARA3, SPART, SYNPO2L, TXNRD2, UBTD2, UNG, ZC2HC1A
Column: 41389_2024_531_MOESM1_ESM.pdf-234-MFGE8

Genes (27): ACBD7, AGBL5, ARRDC3, ASAP3, BCL2L14, CRACR2B, DTNA, EFNB1, GALNT4, KCTD3, KPTN, LSS, MIGA1, MUCL1, NOP58, PBDC1, PDS5A, RBPJ, SBK1, SH3GLB2, SPPL2A, SPTLC3, TEF, THOC2, TMEM182, TOP1, ZNF71
Column: 41389_2024_531_MOESM1_ESM.pdf-235-IVNS1ABP

Genes (25): CAMSAP1, CERCAM, CREBZF, ELF1, H2AX, IFNAR2, LRATD1, MAGEF1, MRPL18, NFE2L3, PARS2, PEG10, PVR, RHOQ, SH3BGRL2, SIDT2, SOX9, SSBP2, ST3GAL1, TAF1L, UQCC5, UQCRHL, UTP23, ZMYND12, ZNF165
Column: 41389_2024_531_MOESM1_ESM.pdf-236-FOXA1

Genes (29): ADGRL2, AKR1B15, BCL2L14, BTG3, CEP78, CHST3, CITED4, CTSD, DGKE, GPT2, INTS4, ITIH6, KIF15, KITLG, MAN1B1, MDK, NAV2, NPEPL1, PLEK2, RAB11A, RASGEF1B, SMIM19, SMPDL3B, SPTSSB, SRR, TIMM17B, TMEM234, TNFRSF19, ZNF16
Column: 41389_2024_531_MOESM1_ESM.pdf-237-HMGCS1

Genes (28): ANKRD22, B3GALNT1, B3GALT1, BOLA3, C7orf25, CNTN4, FANCI, GLCE, GMFB, HDAC5, HEXB, INAVA, INTS7, KLF7, MGAT3, MYADM, OPHN1, PCNT, PFDN5, RPL31, STAT2, STYXL1, TAPBPL, TNKS2, UBL4A, VKORC1, WWC3, ZYX
Column: 41389_2024_531_MOESM1_ESM.pdf-238-THAP2

Genes (26): ADAMTS1, AP5M1, ASIC1, C19orf53, CFB, COMMD6, DCPH1, FAHD2A, FAM110B, GABPB2, GMPR2, GSTM4, IFI6, KIF23, MBOAT2, MORN1, PECAM1, PHGDH, RARB, RPS3A, SKAP2, SLC22A23, SYNJ1, TMEM178B, UGT8, VPS51
Column: 41389_2024_531_MOESM1_ESM.pdf-239-GFRA1

Genes (29): ADCY5, AGL, APOBEC3C, ARID5A, CALML5, CAMK2B, DENND5A, DHRS9, ENC1, EPGN, GALNS, GET4, GSTM3, HMBOX1, INO80, INPP5D, IRX5, LIFR, MT2A, NRARP, NUPR1, PDCD6, PLCG2, PRELID2, REXO2, SPRYD7, TFRC, TIMCC, UBD
Column: 41389_2024_531_MOESM1_ESM.pdf-240-GSDMB

Genes (29): AKR1B10, ALMS1, CAPG, CASP3, CCDC138, CXCL17, DGKZ, ELOB, GNG4, HIGD2A, HSD11B2, INTS9, LCOR, PCDH9, PCK2, PDE4D, RAB31, RAB6B, SDC3, SHISA2, SRA1, TBC1D8B, TP53INP2, TRIM31, TSPAN6, USP34, VEGFA, ZNF503, ZNF804B
Column: 41389_2024_531_MOESM1_ESM.pdf-241-LTBP3

Genes (11): CBLN2, CNOT10, CTBP2, FAM13B, INSIG1, KRABD2, LIPT1, MBD5, NDRG4, PSD3, TMEM39B
Column: 41389_2024_531_MOESM1_ESM.pdf-242-NMU

Genes (41): ACSL1, AZGP1, CNN3, CXCR4, CYP1A1, CYP4F2, CYP4F3, DIO2, DPYSL5, EEIG1, ERN1, FJX1, FOSL2, GPNMB, GSDMA, IGFBP3, IL1RN, KCNK15, KRT10, LAMA3, MCM4, MYOF, MYPN, NABP1, NRP2, OLFML3, PLEKHG4B, PTPRM, RARRES1, S100A8, S100A9, SCD, SDC2, SERPINB3, SERPINB4, SLC37A2, SLCO4C1, SPRR3, SQLE, TFPI2, TRIM29
Column: 41389_2024_531_MOESM1_ESM.pdf-243-Gene_Symbol

Genes (43): ADGRF1, ADGRF4, AKR1B10, AKR1B15, ARHGAP23, CADPS2, CAPN13, CCN5, CYP4B1, CYP4F12, DDHD2, DENND2D, DHCR7, DUSP16, ENTPD1, FABP5, FAR2, FLRT3, GAL3ST2, GBP3, GDPD3, GPX2, GRAMD1B, INSIG1, ITGAE, KDELR3, MACC1, MAP1B, MBNL3, MGAT4A, NKAIN1, PDK1, PEMT, PGR, PI3, PLXDC2, SERPINB5, SH3BP5, SH3TC2, SLC16A4, SLC7A8, TGFBI, TMEM150C
Column: 41389_2024_531_MOESM1_ESM.pdf-244-COL5A2

Genes (40): ABCA12, ABCC2, ABCG2, ABLIM1, ALDH1A3, ANKRD29, ANXA9, CENATAC, CTNS, CYP1B1, DBN1, DUSP16, EPHB2, FADS2, FAN1, GUCY1A1, HCAR1, HMOX1, KLF5, LCN2, LOXL1, MED11, NR6A1, PCDH1, PRKX, PRPF8, PSCA, RAPGEFL1, S100A7, SDC3, SHISA2, SLC16A5, SLPI, SRPX2, SULT1A3, TCF7L1, TEAD1, TGFB3, TPCN1, YWHAG
Column: 41389_2024_531_MOESM1_ESM.pdf-245-GRHL3

Genes (42): ACOT11, ADD3, AURKB, BHLHE41, C15orf61, CD55, CSTA, DHRS13, DHRS9, DMD, DPYSL2, DUSP16, EGR1, ELAC2, ELP5, ENPP5, FHIP1B, GEMIN4, GPR141, ITGA3, LRIG3, LYST, MSI1, MYO1C, NOG, OSMR, PAFAH1B1, RAPGEF5, RGL3, RNF24, RNF4, RPA1, SCML1, SLC1A3, SLC25A11, SLC25A37, SRGAP1, TBC1D9, UNC93B1, UPK1B, ZNF425, ZNF618
Column: 41389_2024_531_MOESM1_ESM.pdf-246-KCNK5

Genes (44): ACIN1, AGAP4, AGAP5, ATP2B4, B2M, CA12, CCND2, CD109, CD36, CGA, CHM, COPS3, CST1, DGKA, DUSP5, FAT1, FLII, GJC1, HTR1D, IGFBP5, ISX, MCM6, MNMIP1, NPY1R, P3H2, PLA2G2F, POTEF, SCCPDH, SCNN1B, SDR16C5, SLC12A1, SLC29A3, TBC1D3E, TRAF3IP2, TRIM31, TXNDC15, UNC5B, USP36, VWDE, YWHAE, ZDHHC11, ZNF22, ZNF721, ZNF91
Column: 41389_2024_531_MOESM1_ESM.pdf-247-MT1G

Genes (32): AADAT, ADD1, ANXA5, BBS1, CDK5RAP3, CHN1, CIBAR1, CNIH2, DPYSL3, EGR3, ELMO1, ELOVL6, FAM131B, GGH, GRAMD1C, H2AC4, HSDL1, LGALS9, MDN1, MFGE8, NPEPPS, NREP, PITPNA, RANGRF, SACK1D, SCEL, SLC35E2B, TACC1, TBC1D3D, THOC3, TVP23C-CDRT4, ZFP36L2
Column: 41389_2024_531_MOESM1_ESM.pdf-249-CYB5D1

Genes (37): ABCC3, AMOTL1, AQP3, CD99, CNKSR2, CXCL1, CXCL8, CYP4F11, CYP51A1, EFHD1, F7, FRYL, HPGD, HPS4, IDI1, KLF8, LY6G6C, MAB21L3, MARCKSL1, PAQR6, PCDH20, PREX1, PRPSAP2, PTBP2, RAD51, RBBP7, RCOR2, SARAF, SIX1, SLC16A10, STIM2, SYT12, TBC1D3G, THOC3, TRPA1, TTC17, VDAC3
Column: 41389_2024_531_MOESM1_ESM.pdf-250-ZBTB38

Genes (39): AP1G2, ARHGAP19, ARL17B, B4GALNT3, CAPRIN2, CASP6, CD44, CD68, CDCA7L, CDH23, CLOCK, CXCL16, CYP4B1, EBP, FABP5, FAXDC2, FBF1, FZD3, KIF1C, LNPK, LSM1, MAL, MSI2, MVK, NDUFAF6, PLCD3, PLPBP, PNMT, PRIM1, SACK1B, SGK1, SGSM2, SLC25A4, SLC3A2, TACC2, TMSB10, TOP3A, TSSK3, YEATS4
Column: 41389_2024_531_MOESM1_ESM.pdf-251-Unnamed_0

Genes (41): AAK1, ARPP21, BABAM1, BLOC1S2, CA5B, CEBPZOS, CHD3, CLN8, COBLL1, CRYL1, CYP3A5, CYP4F22, CYP4F8, EIF5A, EPHA4, GLOD4, GRPR, HMGCR, HOOK2, HTT, LAMC1, LPAR1, MED13, MTSS1, NRCAM, NTN4, PLEC, PLEK2, PLOD2, POTEE, RAB3B, RPL26, SENP3, SLC12A2, SLC43A2, SLC5A11, SLC7A5, STARD4, STRADA, TRPS1, ZNF503
Column: 41389_2024_531_MOESM1_ESM.pdf-252-DCTN6

Genes (38): ABCA1, BRINP3, CASTOR1, CDK12, CLDN7, CXCL17, ESCO2, FAM111B, GABARAP, GALNT11, GINS2, GJB5, GSDMB, IL36B, KRT80, LPGAT1, MCUB, MT1A, NADK, NCCRP1, NPIPB3, PADI3, PDPR, PRKD1, PSMB6, PTGS1, RCAN3, SPRR1A, TBX6, TCP11L2, TES, TMEM116, TMEM33, TRAPPC1, UHRF1, VIPR1, VKORC1, VSIG10L
Column: 41389_2024_531_MOESM1_ESM.pdf-253-SCML2

Genes (38): ACOX1, ACSL3, AGR2, ARHGAP29, BASP1, CAMTA2, CDK2AP1, CITED4, CYP1A2, CYP2S1, DGCR6, DUSP16, ELOVL4, GCLM, GSTM3, H4C1, HSPB8, IER5, IFITM10, LCE3D, LENG8, METTL23, MOK, MT1F, MT1X, NBPF19, NUPR1, PBK, PHLDA1, PIGU, PLPP5, POLR2M, PPARG, PPIL1, RBCK1, SGCE, UGT1A9, VPS39
Column: 41389_2024_531_MOESM1_ESM.pdf-254-UGT1A8

Genes (41): ABCC11, AKR1C3, CCL28, DSC1, DYNC1H1, EPB41L3, FERRY3, FMOD, FRMD3, GATA3, GDF15, GYG2, LAMC2, LMO4, LPP, MAGED2, MT2A, NAA38, NCAM2, NIBAN1, NTRK3, PLSCR3, PPP1R1B, PRPSAP1, QRSL1, RASA4, RDX, RHOBTB3, SCNN1G, SERPINB13, SF1, SLC25A6, SMPDL3B, SOX15, SPRY1, TPD52L1, TSPAN13, UBR4, ZBTB14, ZNF185, ZNF713
Column: 41389_2024_531_MOESM1_ESM.pdf-255-MGAT5

Genes (42): ACAT2, ADGRL2, ADIPOR2, AHR, ALOX15B, AREG, BPIFB1, CAPN8, CASP4, CBS, CD163L1, CDK12, CLDN8, CLIC4, CST2, DDIT3, DTNA, HDHD5, HMGCS1, ITPR1, KLHDC4, KRT4, LIMCH1, MAGED1, MEGF9, MICA, NMNAT1, OAS1, PCED1B, PTGER4, RGS5, RHOF, SBSN, SEPSECS, SLC25A6, SMPDL3A, SPRED3, TCN1, TIMM22, VPS13C, ZDHHC11B, ZNF483
Column: 41389_2024_531_MOESM1_ESM.pdf-256-GOLGA8N

Genes (30): ACKR3, ALDH3A1, ANTXR2, AS3MT, BPIFA2, CBS, CEACAM5, CECR2, CLEC7A, CST4, DCLK1, FAIM2, GNAZ, GNG4, ITGB6, KYNU, MT-ND3, MUCL1, MYO6, NCALD, NLGN4X, OSGIN1, RAB31, RB1CC1, RUFY1, SCD5, SDCBP2, SERPINA1, TTC23, UPK1A
Column: 41389_2024_531_MOESM1_ESM.pdf-257-TRPV4

Genes (41): ABAT, ABCC11, ABCC4, ADGRF1, ATP2A3, AURKB, CXCL8, CYP1A1, DENND2D, DPYSL5, EFHD1, ERN1, FAXDC2, FJX1, GJC1, HCAR1, ICAM1, KCNMA1, LMO4, MAL, MAPT, MORC4, MT1G, MUC1, MXD1, NPR3, OLFML3, OSMR, PEMT, PGR, PNMT, PREX1, RAB15, RERG, S100A9, SAMD9, SDC2, SLIT3, SPINK4, TCF7L1, TNFAIP3
Column: 41389_2024_531_MOESM1_ESM.pdf-258-Gene

Genes (44): AMIGO2, ARHGAP24, ARL4C, ARRDC3, ATAD5, BCL2L11, CD44, CDK14, CDK2AP1, CNN3, CST1, DDX60, DHRS13, DYNLL1, EEIG1, EMP1, GPNMB, GPX2, IGFBP3, IMP4, ISX, KLF17, KLF9, MAP1B, MMD, MT1F, MT1X, MT2A, NAGK, NPY1R, NTRK3, NTSR1, NUP88, PLA2G4A, PTRHD1, RAPGEFL1, RPA1, RUNX2, SERPINA3, SHISA2, SLC9A2, SNRPD3, STC2, TLR3
Column: 41389_2024_531_MOESM1_ESM.pdf-259-MT1A

Genes (45): ARSJ, ATXN10, CASP6, CCN5, CD68, CRYL1, CST2, DHRS2, DNAAF9, E2F8, ELF5, EMC6, EXOSC8, FOSL2, FSTL4, GPCPD1, H6PD, ID2, IFITM3, ITGA3, KYNU, MCM4, MCM6, MSX2, NFKB2, NMNAT1, PARP14, PCED1B, PLBD1, PRKD1, PRKD3, QTMAN, RAB38, RANGRF, RNF144A, RPAIN, SEMA6A, SERPINA1, SERPINB8, SHC4, SLC6A9, TENT5A, THSD4, TMEM97, ZBTB25
Column: 41389_2024_531_MOESM1_ESM.pdf-262-ARHGAP26

Genes (43): ABCC2, ACAA2, AFF3, ASB13, ATP6V1B1, B2M, BBX, BPIFA2, C1QBP, COL5A2, CRELD2, DUSP16, FBLN1, GLB1L2, GRK3, IGFBP2, JMY, LMNB1, MCM5, MT1M, PAFAH1B1, PAQR6, PDE4D, PDLIM3, PPP1R7, PRKAR2B, PTAFR, PTPRM, RHOBTB3, RHOU, SACK1B, SLC16A1, SLC1A2, SLC41A2, SLC43A3, SMAP2, SMOX, SRPX2, TIMCC, TMEM11, TMEM120B, TMEM18, TSPAN5
Column: 41389_2024_531_MOESM1_ESM.pdf-263-ZBTB20

Genes (40): ABCA7, ACADVL, ACER2, ARHGAP29, BTN3A3, CAMK2N1, CENPV, CST4, CYB5D1, DNMT3A, EIF4A1, FEZ2, FZD4, ICOSLG, MAN2B2, MRM3, NOP58, NT5C2, PDCL3, PER2, PLK4, PMEPA1, PODXL, PRKCD, RHBDD1, RNF130, RNF24, RPS27L, SEPSECS, SLFN5, SLITRK5, SMPDL3B, SOD2, SPRY4, TMPRSS4, TNIP1, TPCN1, TRIM14, VEGFC, WNT4
Column: 41389_2024_531_MOESM1_ESM.pdf-264-SLC5A8

Genes (38): ABLIM1, ATOSB, BEND7, BMP3, BRINP3, C15orf61, CDH11, CLGN, CNIH2, COL12A1, DAB2IP, DFFA, DUSP16, ELMO1, FAM117B, FAM168B, FOXO3B, GABBR2, GGH, LINGO1, MALL, MED11, MFSD6, MYH10, NOG, NUP133, OPHN1, PPIL1, PRPSAP2, RANBP1, RUNX1, SLC25A4, SPRR3, SYVN1, TCN1, TDRD7, TGFB1, TINAGL1
Column: 41389_2024_531_MOESM1_ESM.pdf-265-PI3

Genes (42): BTN3A2, CD163L1, CENPM, CLDN2, CLDN7, CTNS, DAPK1, DIO2, DKK1, ERAL1, EXT1, FAN1, FNDC3B, GPS2, GYS1, H1-0, HLA-B, HMGXB3, HOXC9, IMPA2, LOX, LPCAT3, MBOAT1, ME1, MKNK2, MXRA5, NIPAL2, NUP35, PCNA, PM20D2, PRDX3, S100A8, SECISBP2L, SLC25A37, SLC35E2B, STEAP4, TAPBP, TRAPPC1, UNC93B1, YPEL3, YWHAG, YWHAH
Column: 41389_2024_531_MOESM1_ESM.pdf-266-SERPINE2

Genes (37): ACOXL, ADD1, ALG2, AMMECR1, BBS1, C4orf46, CDH5, CHM, CMTM3, CYP2J2, DNAH5, DSCC1, DUSP16, EIF5A, GALNT10, GREB1, HEXB, LY75, MR1, PAPSS2, PHF21A, PLCD3, PRAG1, QRSL1, RBMS2, RRM2, SCIN, SLC31A1, SLCO4C1, TAF1B, TIMM22, TLR6, TMT1A, TNS4, TSPAN3, TSPAN31, UHRF1
Column: 41389_2024_531_MOESM1_ESM.pdf-267-MSH2

Genes (43): ACP3, AMOTL1, AREG, AZGP1, C2CD4A, CD9, CDKN3, CFL2, CHST11, CXCL16, DACH1, DUSP16, ERAP2, GBP3, GPR63, LCN2, LIPH, MARCKSL1, MCUB, MOB4, MPRIP, MRPL51, MYORG, NADK, NIPA2, NT5DC3, OSGIN1, PDHB, PDPR, PGPEP1, PI4K2A, RHOD, RIF1, SEMA3E, SH3RF2, SLC25A13, TAP2, TBC1D14, TEAD1, TIPARP, TMEM65, TRMT61B, TTC39A
Column: 41389_2024_531_MOESM1_ESM.pdf-271-SLC35E2

Genes (40): AKR1C1, ANKRD36, ARHGAP23, ASNSD1, CA12, CES4A, CNTNAP2, CYB5D2, EHF, ENPP5, HNRNPH2, HOXA13, IGF2BP1, IPO13, ISM1, MAB21L4, MGP, MITF, MPPED2, MTA3, NCMAP, NSUN7, PLEK2, PPIE, PSMD9, PXMP2, RHOF, SDR42E1, SGK3, SGO2, SLC27A2, SLMAP, SLPI, SPAG5, SPMIP4, SRF, TAX1BP3, TIA1, USE1, ZNF260
Column: 41389_2024_531_MOESM1_ESM.pdf-276-FAM131B

Genes (47): AADAT, ABR, BAMBI, BPNT1, C18orf54, CA5B, CMBL, COX10, EAF1, FBXL20, FBXO5, FRMPD3, GAL, GLRX5, IER3, IFIH1, ING3, MICOS10, NBR1, NHEJ1, NOL10, PARM1, PARP4, PATZ1, PMAIP1, PPARG, PSCA, PTCHD1, PTGER4, RHOV, SCO1, SENP3, SLC29A4, SLC43A1, SLC9B2, SNRNP25, SYNPO2L, TEAD2, TIMM13, TMEM229B, TOP3A, VDAC3, WDR12, ZFP36, ZNF391, ZNF594, ZNF713
Column: 41389_2024_531_MOESM1_ESM.pdf-277-CCL22

Genes (38): ASS1, ATIC, ATP6V0A4, B4GALNT2, B4GALNT3, BLMH, CDNF, CENPO, CHAC2, CTSD, DGCR6, EGFL8, FEN1, GINS2, GSTK1, H3C1, HDHD5, IER5, KCTD6, LGALS9, LIN7A, NAA38, NRM, PAQR5, PSME4, RAB12, RABEPK, SELENOP, SLC12A2, SNRNP27, SOHLH2, STXBP6, SULT1A1, TNFSF10, USP37, WLS, WNK1, ZNF365
Column: 41389_2024_531_MOESM1_ESM.pdf-278-ZNF488

Genes (44): ACSL3, ATP5F1D, BEX3, CALCOCO1, CEACAM5, CRKL, CYP2B6, DERL2, DUSP6, FUT2, GOLM1, HADHA, HELLS, HSPB8, KCNV1, KIFBP, KLHL21, LOXL4, LYPD6B, MARVELD2, MSH6, MYEOV, NEIL1, NFE2L3, NHS, NIBAN1, NNMT, NRP2, NRSN2, NXPE2, OSTF1, PALLD, PLAC8, PNRC1, RHOBTB1, SCD5, SELL, SLC6A14, SYTL5, TFF1, TRIM3, TSSK3, UQCR10, ZNF804B
Column: 41389_2024_531_MOESM1_ESM.pdf-279-COLEC12

Genes (32): ACAT2, AKR1B10, AKR1B15, AKR1C2, ALPK1, ANXA1, BANF1, BTN2A2, CEACAM7, CFB, CLDN8, CLEC7A, FAM13B, GABRG1, GUCY1A1, HEBP1, HMGCS2, ITPR1, KCNK5, LYZ, NOVA1, NUPR1, PCDH11X, S100A4, S100A7, SAC3D1, SRP9, STAT6, STC1, TAF10, TIMP3, TUBGCP6
Column: 41389_2024_531_MOESM1_ESM.pdf-280-RP11-

Genes (42): ABCC4, ACKR3, AKR1B10, AKR1B15, ARHGAP23, BMP7, CAPN13, COL6A1, CXCL8, DIO2, ELMO1, EXT1, FLRT3, GPX2, ICAM1, IFITM3, IL1RN, KRT10, MAL, MAPT, MUC1, MXD1, NABP1, NTSR1, PLA2G2F, PLXDC2, PSCA, PTCHD1, RAB15, SAMD9, SERPINB3, SERPINB4, SHISAL1, SLC37A2, SLC9A2, SLIT3, SPINK4, SPRR3, STC2, TNFAIP3, TRIM29, TRIM31
Column: 41389_2024_531_MOESM1_ESM.pdf-281-Unnamed_0

Genes (39): ACER2, AREG, ARHGAP24, B4GALNT3, BHLHE41, BMPR1B, CD36, CYP4F3, DCLK1, DDX60, ETV1, FAR2, FYB1, GDPD3, GSDMA, IMP4, KCNK15, KDELR3, MAPRE2, NCMAP, OLFML3, PLA2G4A, PLEKHG4B, PODXL, POTEF, PPARG, PRXL2C, PTAFR, RERG, SCML1, SDC2, SLC5A8, SMAP2, TCN1, TENT5A, TP63, VGLL1, XYLT1, ZNF483
Column: 41389_2024_531_MOESM1_ESM.pdf-282-MYPN

Genes (38): ANKRD29, BPIFB1, CAMK2N1, CDH5, CDK14, CEACAM5, CENPM, CIBAR1, CXCL1, CYP4F12, CYP4F2, EGR3, ENTPD1, F5, FABP5, FBLN1, FJX1, FMOD, FXYD4, GRAMD1B, IGFBP5, KCNMA1, LGALS3, LIN7A, MSX2, PDE4D, PDK1, PDLIM3, POTEE, RAB38, RARRES1, RNF213, SCD, SLC12A1, SLC16A1, SLC41A2, TRAF3, UPK1B
Column: 41389_2024_531_MOESM1_ESM.pdf-283-ZNF488

Genes (40): ABAT, ABCA3, ACOT11, AGFG2, AMIGO2, ARL4C, ARRDC3, ATP2A3, CDH23, ELOVL6, ERAP2, GATA3, HSPA4L, HTR1D, KLF9, LMO4, LOXL1, LYST, MACC1, MAGED1, MAGED2, MB, MMD, MORC4, NRP2, PLBD1, PLEKHG6, PTPRM, SCIN, SERPINA3, SIRAL2, SLC19A2, SULF2, SUSD2, SUSD4, TDRD7, TMEM139, TNIK, TNIP1, TUBA4A
Column: 41389_2024_531_MOESM1_ESM.pdf-284-STS

Genes (39): ABCC11, AKR1C3, ANXA9, ATP2B4, BIN1, BRINP2, CAMK1D, CFL2, CLIC3, COLEC12, CTSC, CTSH, CYP4F8, DHCR7, DHRS9, E2F8, FABP5, GAL3ST2, GNB4, GSTK1, HLA-B, HMOX1, HPGD, IFIH1, IRF1, MT1G, MXRA5, MYOF, PGR, PMEPA1, PRKCD, RHOU, SCCPDH, SLFN5, SPMIP4, TENM4, TGFBR3, TMEM263, VDR
Column: 41389_2024_531_MOESM1_ESM.pdf-285-BHLHE40

Genes (42): ABCA12, ACSL1, ACVR2A, ADD3, ADGRG6, ARL6IP6, BCL2L11, BEX3, CACNG4, CADPS2, CHPF, CYP4F22, DGKA, EPHB6, EPHX1, FUT2, GDF15, GPCPD1, GPNMB, KIFAP3, KRT4, LOX, NAGK, NAT10, NDRG1, NFKB2, NRCAM, PARP14, PEPD, PNMT, PPM1K, RAPH1, RASSF2, RPAIN, RUNX2, SCEL, SCNN1B, SEC24A, SQLE, STAMBPL1, TMEM150C, ZBTB7C
Column: 41389_2024_531_MOESM1_ESM.pdf-286-AKR1C1

Genes (41): ALDH1A3, AMMECR1L, ARSD, BIRC5, CAPS, CD109, CDH11, CENATAC, CSTA, DHRS2, EDN1, EXOSC8, FADS2, GALNT14, GOLM1, KLC1, LAMA3, MID1, NNMT, NTAN1, OSMR, PI4KA, PSMC5, RHBG, RHOBTB2, RHOU, S100A4, SEC23A, SFXN5, SH3TC2, SHC4, SLC16A2, SLC1A3, SLC29A3, SNRPD3, STEAP4, TBC1D22A, TRIM44, TSPAN5, TTC9, ZNF425
Column: 41389_2024_531_MOESM1_ESM.pdf-287-SGK223

Genes (33): ANXA4, ARL17B, ASS1, BRAF, CKAP4, CMTM3, ELF1, GRHL3, HEXIM2, NOVA1, NPR3, NUP88, P4HA2, PDS5B, PLCE1, PLOD1, PREX1, PRKD3, PTRHD1, PYGL, SLC16A9, SLC1A2, SLC20A2, SPRR1A, STEAP3, TINAGL1, TMEM18, TMEM222, TRMT1, TTC39A, VEGFC, XK, ZNF510
Column: 41389_2024_531_MOESM1_ESM.pdf-288-TMPRSS4

Genes (43): ACSS2, AKAP12, ANTXR2, BBX, BMP3, CACHD1, CGA, CXCL17, DSTYK, DUSP4, EMP1, EPS15, FHL3, IFIT1, KIF3C, KRT80, MCTP1, MRPL34, MVK, MZT2B, PARM1, PDLIM1, PRRG1, RHOBTB1, RNASET2, RNF128, SAP130, SLC12A3, SLC15A4, SOD2, SPRY4, ST3GAL4, STK39, SULT2B1, THSD4, TMEM54, UFD1, UNC5B, USP34, WASF1, WLS, ZDHHC3, ZNF33A
Column: 41389_2024_531_MOESM1_ESM.pdf-289-SLC16A4

Genes (38): ADCK2, ALCAM, ALPG, APOBEC3B, CFAP68, CXCR4, DMD, ERCC3, ESR1, GPR141, GSTM2, HCAR1, HEXB, INSIG1, LRRC26, LXN, MBNL3, MOB3C, MRPL51, NDUFA6, NOL4L, NOP58, NTRK3, PHACTR2, PHLDA1, PIK3C2B, PMS1, PRPSAP1, SAMD8, SEMA6A, SLC9A4, SLCO4C1, ST8SIA6, STON2, TGFA, TRPV4, TSPYL2, TXNDC15
Column: 41389_2024_531_MOESM1_ESM.pdf-290-MLXIP

Genes (37): ANXA8, B4GALT4, BTN3A2, CDH3, CEBPZOS, COPB1, CYP4B1, DENND6A, DLX3, DNMT3A, ELOVL4, FAXDC2, HIF1A, HMGCS2, HOXC13, IFIT5, ITGB4, JMY, KRT7, KRT81, LIPG, LYPD6B, MGAT4A, MMADHC, MT1A, OPHN1, PADI3, PRR5-ARHGAP8, RTKN2, SDC3, SLC2A6, SP2, SRF, STRA6, TNS4, TOMM22, ZNF804B
Column: 41389_2024_531_MOESM1_ESM.pdf-291-ARNTL2

Genes (37): AFF3, AKR1C2, ANKRD16, ANOS1, ARHGAP8, AS3MT, ATAD5, BABAM1, BIRC3, CLIC4, COX6A1, CYP51A1, DYNLL1, EXOC7, GALNT6, GOLGA5, HOOK2, LRIG3, METTL23, MT1X, NREP, OAS1, PARP8, PLA2G2A, RBPMS2, SERPINA1, SLC27A2, SLC43A2, SLC43A3, SLC6A9, TAPBP, THAP4, TIMCC, TNFRSF11B, TNFRSF21, TRIQK, UTP20
Column: 41389_2024_531_MOESM1_ESM.pdf-292-FAM178B

Genes (5): ARHGEF26, ID2, ITGA2, SLC16A5, SLC52A3
Column: 41389_2024_531_MOESM1_ESM.pdf-296-MBOAT1

Genes (39): ATP6V0A4, BHLHA15, C2CD4A, CEACAM7, CERCAM, CHKB, DENND4A, DNAJB4, DSC1, DTX3L, DUSP6, EFHD1, ENTREP2, FAIM2, FOXO4, GABARAPL1, HOMEZ, KIAA0040, LGALS8, LMO3, LRATD1, LRPPRC, MFSD11, NCAM2, NPAS2, NRSN2, P4HA1, PTPN18, SERPINB5, SLC43A1, SLITRK5, SSPN, TGFB3, TMEM229B, TP53INP1, UQCR10, USE1, ZNF365, ZNF618
Column: 41389_2024_531_MOESM1_ESM.pdf-300-ISYNA1

Genes (33): ADIPOR2, AK4, B4GALNT2, CD44, CISH, CYFIP1, DDIT3, DPYSL3, ENO1, FEZ2, FOXP2, GABBR2, KCP, KYNU, MALL, MGP, MSMO1, MT1F, NDUFB3, PLD1, PPARA, RHBDD1, RTN4R, SETD9, SMAD6, SYNPO2L, TANC2, TIMP3, TMEM116, TP53INP2, UGGT1, UQCC5, ZNF750
Column: 41389_2024_531_MOESM1_ESM.pdf-301-ADGRL2

Genes (39): ADGRE2, ALDH3A1, BANF1, BPIFA2, CAPN8, CREB3L1, CST1, CST2, CST4, CYP1A1, CYP2B6, DKK1, DTNA, FAM114A1, FAM13B, GALNT4, GUCY1A1, HMGCS1, ITIH6, JAK2, KITLG, LY6G6C, MARVELD2, MZF1, PCDH11X, PI3, PROX1, RHOC, S100A7, S100A8, SAMD4A, SAT1, SCNN1G, SDCBP2, SLC6A14, SYTL5, TESK2, TNFAIP8, TNFSF15
Column: 41389_2024_531_MOESM1_ESM.pdf-302-CLGN

Paper: PMC11297914 (part 3 of 3)
